Paper: PMC6379291
Gene lists read by software from the paper's tables and supplementary files (Rummagene). Names were converted to human gene symbols, whatever the organism studied; row order is not kept.

Column: fmed-06-00025.nxml--SERPIN
Caption: (18). Amino acid sequences of alanine-rich hinge region are considerably conserved among inhibitory SERPINs (**Table 1**)  Amino acid sequence alignments of human SERPIN reactive center loopINHIBITORYSERPINA1SERPINA2SERPINA3SERPINA4SERPINA5SERPINA9SERPINA10SERPINA11SERPINA12SERPINB1SERPINB2SERPINB3SERPINB4SERPINB6SERPINB7SERPINB8SERPINB9SERPINB10SERPINB11SERPINB12SERPINB13SERPINC1SERPIND1SERPINE1SERPINE2SERPINE3SERPINF2SERPING1SERPINI1SERPINI2NON-INHIBITORYSERPINA6SERPINA7SERPINA8SERPINB5SERPINF1SERPINH1
Genes (36): AGT SERPINA1 SERPINA10 SERPINA11 SERPINA12 SERPINA2 SERPINA3 SERPINA4 SERPINA5 SERPINA6 SERPINA7 SERPINA9 SERPINB1 SERPINB10 SERPINB11 SERPINB12 SERPINB13 SERPINB2 SERPINB3 SERPINB4 SERPINB5 SERPINB6 SERPINB7 SERPINB8 SERPINB9 SERPINC1 SERPIND1 SERPINE1 SERPINE2 SERPINE3 SERPINF1 SERPINF2 SERPING1 SERPINH1 SERPINI1 SERPINI2
